Gene lists read by software from the paper's tables and supplementary files (Rummagene). Names were converted to human gene symbols, whatever the organism studied; row order is not kept.

Genes (47): ABCF3, ACTA1, AIPL1, APOA4, APOA5, ATP5MJ, BFSP1, BFSP2, C1R, CACNA1F, CACNA1H, CAMK1D, CMYA5, CNGA1, COL2A1, COQ8A, CRYBA4, CRYBB1, CYP4F22, ELOVL4, FLNC, FOXE1, GPX8, HJURP, IMPG1, KCNQ2, KRT1, KRT2, KRT5, KRT6A, KRT75, KRT77, MYF6, MYL2, MYOT, NEDD8, NRK, NRSN1, OPN1LW, OPN1MW2, PSMB5, RSPH4A, SAA4, SC5D, SLC35A1, TDG, TULP1
Column: pone.0002439.s004.xls-Candidates2-Candidate_ENSG
Caption: of 53 candidate disease genes for 33 orphan loci (Table 3 and Supporting Information **Text S4**)  Candidate genes for OMIM phenotypes of unknown molecular basis. The first column reports the dataset/measure combination(s) that allowed the selection of the candidate: 1 - Pearson correlation coefficient on Affymetrix dataset; 2 - Euclidean distance on Affymetrix dataset; 3 - Pearson correlation coefficient on SAGE dataset; 4 - normalized Euclidean distance on SAGE; 5 - Poisson-based “distinct” dissimilarity on SAGE; 6 - Poisson-based “overrepresentation” dissimilarity on SAGE. Codes for the available knowledge as in Tab. 3. The last column reports the GO annotations associated to the functionally characterized RCG(s) used to make the prediction(0.09 MB XLS)  Click here for additional data file

Genes (47): ABCF3, ACTA1, AIPL1, APOA4, APOA5, ATP5MJ, BFSP1, BFSP2, CACNA1F, CACNA1H, CAMK1D, CMYA5, CNGA1, COL2A1, COQ8A, CRYBA4, CRYBB1, CYP4F22, ELOVL4, FLNC, FOXE1, IMPG1, KCNQ2, KRT1, KRT2, KRT5, KRT6A, KRT75, KRT77, MYF6, MYL2, MYOT, NEDD8, NRK, NRSN1, OPN1LW, OPN1MW, OPN1MW2, PCOLCE, PCP4L1, PSMB5, RSPH4A, SAA4, SC5D, SLC35A1, TDG, TULP1
Column: pone.0002439.s004.xls-Candidates2-HUGO

Paper: PMC2409962
